Paper: PMC10104878 (part 77 of 99)
Source: Rummagene, which extracts columns of genes from supplementary tables. Genes are given as human symbols even where the study used another organism, and not in the table's order.

Column: 41419_2023_5788_MOESM3_ESM.txt--Unnamed_600
Caption: on five independent GBM expression datasets for all the human TFs [33] (Supplementary Table **S2**)  Supplementary Table S2
Genes (143): TRIM5 MYDGF MS4A5 SHANK1 PPCS SSX2IP HTR3A MEX3C MAPRE3 ITIH5 EPX TPSG1 TBC1D2 PDK2 TM7SF2 NOX5 IGL POGZ APOD SACK1A SLC12A9 MATK TACR3 KHNYN TOMM20 PDZD4 TLR9 SQOR CXCR5 OTUD7B B4GALNT3 MYO9B RDH16 DKK4 TM4SF4 PNMA3 CD177 SMARCE1 OPRD1 NBN LCE3D OR2F2 SLC1A5 CHRNA2 MRPS10 PDX1 F7 CEACAM4 LIMS2 FAAH2 NEU2 PRX ADCY9 FUT6 CD33 CIB1 IGF1 PLXNB2 TBCE CPA1 NPR1 CNBD2 B3GNT8 SLC22A8 HOATZ DYNLT2 RPS28 GMEB2 HOXB3 FBXO40 ADAMTS13 UNC79 NDST1 B3GNT4 MYORG TMPRSS2 PLOD2 PRLR TNC ATP1A4 SCGB2A2 INTS1 MTARC1 C2CD3 PDE8A ZFP36L1 PTGDR2 RUFY3 FOXB1 ERN1 EPHA10 RSPH6A FTCD APBB1IP PROCA1 IDI2 TGFA CFAP206 FGF5 PROK1 RUNDC3A CNNM1 CDH23 COTL1 NAGLU DOK3 RGS3 GNS SEMA7A CLIP3 FLNB CAV3 NECTIN1 BOLL SOAT1 ATP10A GALNT8 DLK1 HNF4A LZTS1 ASPG TXNRD2 NANS HTATSF1 KCNQ2 TM6SF2 WDR44 MAB21L4 SYP NUP62 AIMP2 SFRP5 VWA7 MMP16 RUNX1 PAK2 LGALS12 PKN2 TAS2R13 CYP2C19 IKZF1 TMEM67 LY9

Column: 41419_2023_5788_MOESM3_ESM.txt--Unnamed_601
Caption: on five independent GBM expression datasets for all the human TFs [33] (Supplementary Table **S2**)  Supplementary Table S2
Genes (145): GP2 HSD3B1 SNX18 OR2J3 ADRA1D SLC26A1 PRKCG SHARPIN PLLP TNPO1 LMAN2L ACCS CACNA1I BMERB1 PDZD4 AHSP SLC2A5 MPHOSPH6 GJA5 C6orf62 OVOL1 COL4A3 ACOT9 IRF4 CCDC14 HPCAL1 CUL2 TPR ZBTB10 TMED8 CD34 SIRT2 PLAAT2 TNS1 MMP14 CPA5 ELMO1 SPAM1 NOS1 RHAG FERD3L BRSK1 IBTK CYP4F8 RAB3D ST14 BAHCC1 KANK2 PTCH1 CYB561 ADGRG3 TMEM63A WNT5B DDHD1 ZNF524 SGCA AGRN CHRD P2RX2 DPEP3 HTR4 UCN3 TPSG1 LHPP MROH7 UQCRFS1 R3HDML CYP4F2 DNAJB5 TNR DSCAM MYL1 CKAP2 CELA2B LSM4 ZNF224 POLR2K CAMK2A DGAT2 SFTPB GRPEL1 RAX2 CFH PKP3 COL4A2 PZP UBTF GAPDHS NCOR2 UPB1 TMPRSS3 CD84 ACTN2 TGOLN2 ADRA1A PIP SLC16A4 CYP4X1 NFATC1 B4GALNT3 PRND PTGER3 PTPN7 RUNDC3A EAPP COL9A3 PADI1 KRT9 CRNN CYP4B1 PASK TGM3 SPATA46 TRIM15 TRO RHOXF1 C10orf95 HEYL SCPEP1 MVK ATP2B3 GNAL NFYB TNF KNL1 OSTC SGMS2 DHX40 LGALS2 EXOC3L4 CAV3 PSMB4 DNAJA4 PRRG2 FOLH1 KHNYN ADRB1 KAZALD1 PHLDB1 WIZ BCL2L11 SLC45A2 CGN ZIC5 CCDC121

Column: 41419_2023_5788_MOESM3_ESM.txt--Unnamed_602
Caption: on five independent GBM expression datasets for all the human TFs [33] (Supplementary Table **S2**)  Supplementary Table S2
Genes (138): SFXN3 NADK HIC1 ARL3 EXO5 C1orf116 CSNK1E CSNK1D C4BPB HAP1 DNASE1L1 HYAL3 PRPH2 N4BP2L2 PLA2G3 ZNRF4 TAL1 MAPK1IP1L TTBK1 DLGAP1 SOD2 RELCH ATMIN PLA2G10 MAP1S ADRA1A OXCT2 USP6 VPS41 SPRY4 CYRIA SCTR MOS IL27 NTF3 RHOH TBC1D25 OVOL2 TNP1 OCA2 POLL NCK1 TNK1 F11R EHBP1L1 BLZF1 MMP11 TPSB2 FBLN2 CASR NKX3-1 FAM110D GABRR2 TOMM70 CAMK2B MUC3A RRP1 ALDH3B1 SLC8A2 SLC6A8 NELFB KLK1 AWAT1 LCMT2 S100A12 FNDC11 CANT1 OR1G1 RSF1 CCDC134 NCR2 MT1G CYP2J2 ACO2 MGAT4B RPS19 UCN3 ZNF460 PRSS33 OPRM1 ZBP1 SBF1 ADAMTS1 RHAG TMSB10 NLRP10 ATP2B3 TASOR2 CTSZ NAA35 FIBCD1 LARGE2 SLC16A8 TMEM131L AK2 FUT9 MFAP5 ABCB8 PDE4A ABRACL MPPE1 ERGIC1 CDA CSDC2 R3HDM1 PPP1R17 KRT12 HNRNPM SPMAP2 RPS2 DAPK2 SMC6 RHO CRYAA ASIC5 MYO9A TNFSF8 ALDH3B2 GLB1L GDF5 GJB3 PITPNM2 PKP3 EVC SFTPB DMRTB1 SLC1A5 WDTC1 NMRK2 SFTPC TOM1 KIF12 SLC46A2 SCGB1D1 GJA8 PTGDR TBXAS1 SPRR2G

Column: 41419_2023_5788_MOESM3_ESM.txt--Unnamed_603
Caption: on five independent GBM expression datasets for all the human TFs [33] (Supplementary Table **S2**)  Supplementary Table S2
Genes (137): RPS28 TIGD5 SLC22A4 KLK10 ANKRD1 PLEKHH3 CBLL2 LARS2 AVL9 IL24 LAPTM4B MEPE KRT32 KCNK9 CCDC174 PDK2 SPACA1 RAC2 UBXN4 PRAMEF11 NAP1L5 TUBA8 MGAT4B KCTD2 MEF2B HAAO COQ8B B3GAT3 PCTP RNASET2 GLUD1 MPO HYAL4 LSS FETUB ABCA4 CCDC51 PKD2L1 PTK2B SETDB1 RCAN1 SRC GALNT7 KDELR3 GNAO1 TNK1 GC PRTG TPM4 DHX29 ATP4B ACP4 PCDH1 UCP1 GMFG WDR55 RFX7 GRIN1 CRYBB3 RAD52 MAP2K7 OR1F1 CD9 PPP1R14D MADCAM1 TDO2 OAT NAPSA PTGER1 TCL1A TLR6 PRXL2C TMEM134 KMT5A NYAP2 SCGB3A1 OXT ROS1 TARBP1 LAMTOR5 PTGDR2 UBA52 ZNF365 PRXL2B SRI ACVR1B BLK CAMSAP3 HRH3 COL4A3 PRRG3 TSGA13 PERM1 RHOT2 TRAK1 GPR135 GLYR1 GNAI1 GRIN2B DHX40 SF3B1 ZNHIT3 CRHR2 SPATA12 THOC1 AKR1E2 GRTP1 MAU2 TGFA ERBB2 APOA5 ELK3 COL14A1 SERPINA2 CACNG8 TNFRSF25 CLCN7 GABRR2 CCDC57 CHRM4 CXCR5 DUOX2 R3HDM1 SHOC2 DAB1 CCKAR DNAJC5G SP6 VRTN KRT12 TTC3 ARHGEF15 OR1A2 CAMK2A APOL2 NKX1-1 NCAPD3

Column: 41419_2023_5788_MOESM3_ESM.txt--Unnamed_604
Caption: on five independent GBM expression datasets for all the human TFs [33] (Supplementary Table **S2**)  Supplementary Table S2
Genes (139): ZCCHC4 TRIM8 TRIM68 FKBP15 CNGB3 SACK1A NCAM1 PDE11A TRIM50 OR2H1 SNCA GTF3C3 TRIM17 RSPH6A PSG9 AKAP8L RTBDN PRDM9 PRSS16 TLX3 TPSAB1 NES ADAM22 HLA-DOA KRT76 RBMX2 CYP17A1 CTRC LMX1A ILF3 DIO3 IL5RA ADAT3 NPEPL1 ALG9 COL13A1 CCNP DOCK6 PHF20 TNNI1 PALMD CSTB WNT5B RGS11 OR2B6 ODAD1 PROM2 SERPINB13 USHBP1 OR1D2 RAD51B TNNC2 ATP1B4 ACAN BICRAL HIVEP2 LHX4 PGAP6 RNF113A NDRG2 RXFP3 EXTL3 ENTPD1 TMEFF2 GRM5 TNS4 SH3GL3 ADAMTS13 TRIM31 PSG11 MYDGF CACNG5 CREBZF NUP160 ELANE TBC1D9B ZAN SLC22A8 MGAT5 LRTM1 FCHSD2 KCNQ4 DNAJC22 DNAJC10 PRR23E SRD5A2 MYH7B NRG1 OR1A1 RGS14 CCND1 CXCR5 BMI1 PDPK1 PDX1 P2RX1 ZMYM2 TCF3 MAVS TRIM10 SFTPC CYTH1 DRC8 REV1 LRG1 MRPL48 CFB MAGEE1 PPP1R9B GP5 TACC2 LRRC56 RPS6KA6 ITIH2 SLC5A8 FUT3 GPM6A G6PC1 TOE1 PTPRT ACTL6A PHF7 ADCY1 F12 ZC3H13 CPLX2 ICOSLG ERO1A SLC34A3 GGPS1 FMR1 TAGLN2 WWP2 TFAM KLK4 OR2C1 H2AX THRA ASB16

Column: 41419_2023_5788_MOESM3_ESM.txt--Unnamed_605
Caption: on five independent GBM expression datasets for all the human TFs [33] (Supplementary Table **S2**)  Supplementary Table S2
Genes (145): CMTM1 GJB5 GGT1 SLC39A8 MAVS SPIRE2 GEMIN6 EDN2 ACBD3 GABRA5 PRSS2 TLX2 ADAMTS20 TLN2 SYNGAP1 AWAT1 UCP1 FAM186B CKAP4 DSC3 HSF4 CBX2 KCNH6 ZEB1 FOXP4 CHST8 TRPV5 TAPBPL CES3 SRCAP TMEM33 MBIP SMCHD1 HLA-DOA P2RX2 RARRES1 CASK RRP12 CCAR2 RAD51AP1 C2CD4B DUSP11 SFTPC COL11A2 SNAPC2 ASB14 MTREX NCR1 RBPJL PRB1 PLS3 TNFRSF8 FAS VIPR2 BCL2L11 CTRB2 UPF3A MCEMP1 MT4 EMC10 SPATA16 USH1C CADM3 FAM20B LMNA DCSTAMP CYP3A43 CYP4F2 OCLN NKD1 FCGRT STARD3 CNR2 JAKMIP3 SYNCRIP MOB4 FCGR2C NALF2 CYP2W1 PAQR5 PTH1R CAB39L SLC6A12 GP1BB HSPB9 CD40 PRLH SOS2 IGSF10 RAP2B RHBG ITGB7 SSTR3 PGK1 CLIC3 ELOB PVR MRTFA TRPM8 FNDC5 ADGRB3 TTC33 FITM1 ZSCAN10 LAMA4 SRPK2 CHRNA2 BNIP2 PKP1 IGHMBP2 FGFR2 PLCXD2 OR3A2 LARGE1 PDE6G SNAP91 ADRA1D TM4SF4 EHBP1L1 TTLL6 CDK3 OTC AKTIP MAP3K9 WNT7B CATSPER1 TAS2R4 SAMD4B TBC1D2B HNRNPL CEBPD SLC22A11 TNNI1 SMYD1 MAP2K3 VPS33B TFAP2D ADRA2C HCN3 FOLR3 TUT1 PLA2G4F NALF1 MSX2 CD79A

Column: 41419_2023_5788_MOESM3_ESM.txt--Unnamed_606
Caption: on five independent GBM expression datasets for all the human TFs [33] (Supplementary Table **S2**)  Supplementary Table S2
Genes (138): DUOXA1 DCSTAMP PNPLA2 RNFT2 LRRC3 SIX4 CD101 DKK4 ADAM30 CCN5 SUN2 MSMB WFDC9 KDM4B CHRNA4 BBS10 PHF7 TFPI2 MYO7A BORA HOOK2 BTBD3 LRFN2 A1BG MAP3K13 OXCT2 KLRD1 PRSS55 CHIC1 PLIN5 ZFHX2 TSR1 ABCD1 PIGO PTPRN P2RX5 CHRD LRRC40 MAPK9 NGB GAD2 APOL5 FIZ1 SNRPB2 MEF2D GDF2 INPP5A OR5P3 STAB2 KRT31 ISL1 UBE2I FSCB SLC1A7 OR10H2 SPAM1 PIGQ ZZEF1 HTR5A KLHL20 TTC22 DKKL1 FBN1 TNP2 TMEM196 AKAP5 PRRG2 HNRNPDL BMP3 GBX1 VSX1 PBX1 WNT11 CIMAP1A ADAM19 TM4SF4 CELF3 R3HDM1 A4GNT RAP2A TMEM107 SCPEP1 SBNO2 SHCBP1L CACNB1 OXT PTGDR SH2D1A UMPS BHMT CYTIP PPP1R18 SPRN SELPLG APBA2 LARGE2 ITFG2 PRDM11 CARD14 TBC1D21 MORN4 CYP2A6 ZNF687 TACR2 ZNF579 DAZL ARHGAP15 ORAI3 RREB1 CAMSAP3 MIXL1 ATP2C2 TMCC2 MT1G SYT15 SEC61A1 ABCA2 C11orf42 SNX2 EEF1G CPT1A RSPH6A PAX4 HEG1 CAVIN3 EPHA10 AFF3 EXOSC5 MC2R RECQL TAS2R10 PCDH15 RBBP6 TP53INP1 CHRNA3 CELA3A INSM2 NPPB

Column: 41419_2023_5788_MOESM3_ESM.txt--Unnamed_607
Caption: on five independent GBM expression datasets for all the human TFs [33] (Supplementary Table **S2**)  Supplementary Table S2
Genes (134): PCSK6 CHRNB2 HRK B3GALNT1 DHRS2 SCHIP1 DYRK4 HAO2 MT1M HNRNPAB SLC12A9 PLIN5 MVD BIRC5 PLG DRD3 TEX29 AMPD1 ANO9 PPIH DNTT P2RX1 KIF2B TANC2 KLHL11 HIC2 SOAT1 SYNDIG1L GABRG2 SLC25A30 SYF2 BET1 DAXX TRIM31 INPP1 EIF1 CACNA1I ADARB1 ACTL7A DTL CAMK2B ORC6 SEMA4G LARP4B WNK2 PTGER1 PTPRN2 BCAR1 RNASEH1 MRC2 TNFRSF17 TEX15 DYDC1 PLD1 HP1BP3 SMC1B NR2E3 NLGN2 PTPN2 ZNF267 CTSZ DDX52 FIBCD1 MAGEA3 IKBKG RBMS1 SPIB MCUB CPLANE1 NDOR1 CHRNA4 TNF SH3GLB1 CFD CDX1 HNRNPDL PRDX2 NXPE1 TFAP2B NPTXR SLC25A37 ELF5 CARMIL3 LEP GBX1 ABCB11 C5AR2 SKAP1 AGA RUNX2 SRMS GDF2 CTBS ALDH1L2 GALNT8 MMUT USP2 CCDC116 ISCA1 MYO7A UBA5 PIP5K1B OR1A2 KCNQ1 INO80D CRYBG2 AMN DNAJB5 RAPGEF2 KRT81 CACNA1F STK11 RNF212 RFK RELT ADAD2 DHRS7 LPIN3 SPATA16 EVPL CDC42EP4 ARHGAP28 SAG TOP3A P2RX6 EPB42 SERPINB13 CD48 CAPN2 ZNF710 ROPN1 LZTS1 HOMER3 CEBPD

Column: 41419_2023_5788_MOESM3_ESM.txt--Unnamed_608
Caption: on five independent GBM expression datasets for all the human TFs [33] (Supplementary Table **S2**)  Supplementary Table S2
Genes (134): IKZF1 ADGRB1 NUP214 APBB2 NF2 NME7 KRT82 ADCY10 GNAT1 ENHO PIP4K2A C16orf82 ARHGEF6 PLA2G3 VEGFC CD53 GK2 FOXH1 TM6SF2 JPH2 CDH7 CCDC60 RRP1B SPTBN4 FBXO24 RSPH6A SH3GL3 SH2B1 NPR1 ADAMTSL5 SP100 KDELR3 CAMP PTPN3 HNRNPC FOLH1 PRRG3 MTHFR GSAP RASL10A JAK3 SPMIP5 NTNG1 PARP8 ZNF195 TCAP CARD10 ELF4 SBF2 OR2B6 KLF1 ATP2A3 TNNI3K SERPINA10 ZNF143 KRTAP4-2 LYRM4 B2M DPEP3 EPN1 TSPAN6 P2RY2 CDKL5 CDK15 TSSK6 BCORL1 ACTA2 EEF1AKMT2 ARL10 LPIN3 KRT38 CD5 MIA TERT IL1RN PSD3 UCN SMARCC2 TMOD3 AARS1 ACTMAP OR2C1 DLGAP1 TNS4 ACAP1 SLC36A1 DNAJC5G IER3IP1 DGKQ MTSS1 EHF DGCR2 BEX3 GPX7 TBX18 MVK MTMR10 HSPA6 XYLB CRAT PTPRJ TIAL1 SLC6A2 LMTK3 TEX26 HES7 NUP85 PAQR5 KLRC4 CACNA1G THADA IL31RA IL36B DYRK2 CLEC1B PDE4D UCN3 TP73 SYNE2 EDAR PLSCR3 SDC3 DDX19A GLS TMPRSS6 P2RY4 INO80B TNFSF8 DUOX1 XKRX PTPRR XBP1 PITPNB GDF10

Column: 41419_2023_5788_MOESM3_ESM.txt--Unnamed_609
Caption: on five independent GBM expression datasets for all the human TFs [33] (Supplementary Table **S2**)  Supplementary Table S2
Genes (133): SOX14 IL22 PRR23E PGLYRP2 TDRD6 SDK2 SLC4A7 PAFAH2 CD300C CALML3 TRIM15 FUT7 SEMA3B FGF5 TP63 SPP1 H4C7 PRSS22 PPP1R3F CYP1A2 GCNT4 GNAZ SAG UMOD TGIF2 HTATSF1 IRF2BP2 RNF114 SYNGAP1 G6PC2 XRRA1 SIRPA TRIM50 PIBF1 OR7E24 CDC40 OR3A2 JRK NTSR2 DRD3 PCSK6 H6PD CHAT EYA3 LTBR CYTH4 SLC6A5 ZBTB33 NAP1L1 IKZF4 RTBDN PLEKHG3 ABCB11 PNLIPRP2 PVALB MTMR9 CASP8 CD300LB C4orf17 CCNP CPLX2 KLC1 EXOC3L2 CYP2W1 MTOR SEMA3F MAGEH1 PLXNB1 PBOV1 ABCC11 ENAM SMURF1 PICK1 IL17C KCNH5 SCARF2 NXNL1 CALN1 SLC15A1 PSKH1 TNFAIP2 FAM110D CD69 BMP6 KRT23 P2RX6 TBX5 FOSL2 CCDC196 FXR2 P2RY4 TMEM229B KCNMA1 BCAS2 HLA-C RANBP17 NRAP MTREX IL25 SLC45A3 NR2E1 DLEC1 MPL HMG20B CREB3L3 DOCK2 CD300A PRDM9 TNP1 LMNTD2 RTN4R DBH APH1B GAL3ST2 NPFF CDK13 SLC9A2 TBXT UBXN8 NRDE2 TNK1 THRSP SLC35G2 KHSRP CFAP46 PRX RGS16 ELOC AMELY RXRB BIN3 H1-7 TAS2R9

Column: 41419_2023_5788_MOESM3_ESM.txt--Unnamed_610
Caption: on five independent GBM expression datasets for all the human TFs [33] (Supplementary Table **S2**)  Supplementary Table S2
Genes (134): RNASE4 TMEM127 AKAP7 THAP3 NOL10 PLA2G5 TUT1 ELK1 GP1BB MCF2L TBCD RDH8 SEC24D PERM1 STXBP4 TOP3A SLC1A6 TEX30 SH3BGRL2 PVRIG F2RL2 BMP2 CBL NBEAL2 GPX2 TFAP2D GPR137C ARTN KLK12 SPTBN4 MOV10L1 ZNF365 NRCAM SSX3 SPATA32 GSG1 FRMD1 TM4SF4 TTC39A DNAJB9 ZNF12 HKDC1 IL13 IGFALS YY2 TGFB1 MAT2A PSMG1 REPS1 SLC9A3 AHSG CAMKK1 SMC1B MUC15 KLRC3 OR51I1 NCLN TBX2 TNFRSF10C TTC22 ARK2N EXOC3L4 HOXC11 GDF15 RAX2 CRTC1 SERPINB11 GABRB1 SLC4A5 DAOA DHRS12 CDKN2D DAZL LRRC52 TACC2 KLF12 GNL3L MISP TJP3 IGFBP7 EEF1G SCARB1 SCN2B STAT5A MTMR1 ZFP37 RAP1GAP TPD52L3 P2RY6 TRIM15 NPTXR FETUB RNF138 COL5A3 ABCB11 CD3D TFAP2A CHRNE GNB1L ZAN CACNG1 FBXO24 PAEP MFSD6L SNRPE OXGR1 CD209 ZNF625 TLR4 IGL ERN2 ATP2A3 ZPBP TMED10 OR1D2 SEC24A PDE4C SLC25A28 VRTN SLC11A2 TRAFD1 WFDC1 TSGA13 SRPK2 MYD88 CRIPT CCR3 PLA2G2D BPY2 PRAP1 EID1 PLA2G3 FTL ZNHIT2

Column: 41419_2023_5788_MOESM3_ESM.txt--Unnamed_611
Caption: on five independent GBM expression datasets for all the human TFs [33] (Supplementary Table **S2**)  Supplementary Table S2
Genes (137): FUT5 MAP2K4 PAPOLB DNAI1 GPR32 ERBB3 KLC4 ADAM15 ZSCAN10 TBXAS1 TP63 CD300A TAOK2 ICOSLG HSP90B1 COX11 WDHD1 PDE11A PATZ1 IGSF9B PAX3 RIMS1 IL37 GTF2H5 APOBEC3G SLC27A3 FBP1 TINAGL1 IL36R NAAA VWA5B2 RNF186 RNASE6 MNDA HERC3 ONECUT2 TUBB1 C3orf70 NKX1-1 GARNL3 SYNGAP1 KNG1 PRKRA MTA2 DAOA RMI1 CHML NUP107 NRIP2 TCF20 WNT11 TPPP2 TMED5 SRD5A2 SYT15 AMACR LHX3 ZNF384 HBQ1 ZFYVE28 SP2 ADM2 OTOF NDST3 CDH20 PCDH11X ASF1A SCGN SH3BGRL3 AIRIM RECQL5 CSNK1G1 SP100 EPS8L1 PYGO1 KLF1 COPZ2 SLC5A11 SERPIND1 CABP1 PADI3 MTNR1A PLEKHA1 SGF29 LYZL6 LPAR2 ZIC3 PTPRN CD1B PEG3 INSR TMPRSS2 ARHGEF16 SERTAD2 PARD3 GRIN1 TRPV3 OMG ONECUT3 SYNE4 OGFRL1 FETUB STAM DCAKD MAPK11 POLE3 LCLAT1 MAST3 RBPJL SLC1A6 CCKAR SAP30L PDE8A TMEM88 MTHFR NR0B1 SLC5A5 MAP2K5 CD302 IER2 DYDC2 GPR161 PIGC NR2F6 KMT2A LPIN3 TG SLC22A7 DCHS2 PDE6G SH2D1A CD207 TRIM10 MXRA8 SPNS3 MYH10 RECQL

Column: 41419_2023_5788_MOESM3_ESM.txt--Unnamed_612
Caption: on five independent GBM expression datasets for all the human TFs [33] (Supplementary Table **S2**)  Supplementary Table S2
Genes (134): CCL11 FSCN3 GARIN4 NAT8 HIGD2A IL22 ZNF544 PTPN4 SRMS DUOX2 TNS4 LAMA3 TRAPPC10 CD22 KEL GRM1 SCGB3A1 ATAD2 EPB41L4B OLFML1 DCAF17 GHRHR ZMIZ2 B4GALNT3 ALX4 TM9SF1 SLC6A13 ZNF711 FAM135B PDGFB VPS45 CFAP20 FAM162A SMG9 LRRC57 FNDC8 NECTIN1 KYAT1 LENEP GRM2 SMG7 FAM47C RAB40C ATP2A3 ASMT ARHGEF4 DKKL1 ATP12A METTL25B TGFBR1 C8orf74 CDSN STX7 SLC52A3 PARVB BMP4 OASL TLN1 ELF4 HAP1 SPTB IL18BP RXFP1 ZSWIM1 ARID4B C16orf78 IL36A TBC1D8B SRC PPCDC TRIM29 IL1RN SLAMF7 ARHGAP25 SOX11 SCP2 BMP1 CHRNA2 CACNG5 PDIA4 FCAR TREX2 TSLIG2 HTR2C FBXW5 PRR18 CDHR2 TTN AVPR2 KCNA7 CSF2 DHPS ZNF407 RAB30 GLP1R KIF3C CKM CXXC1 AMBP PCSK6 SPATA16 FETUB ARK2C COX11 HAUS5 CACNB1 MGA SAG PRRG3 SPAST PRR4 APOBR CHIA TBX6 P3H1 VWA5B2 TBL1Y OCRL NAPSA AMHR2 SCN10A DOC2A SPRR4 RETREG3 SLC6A2 LCN1 ABCB6 TRIM10 PAPPA2 MYOM3 MAB21L2 RYK FKBP10 SMARCB1

Column: 41419_2023_5788_MOESM3_ESM.txt--Unnamed_613
Caption: on five independent GBM expression datasets for all the human TFs [33] (Supplementary Table **S2**)  Supplementary Table S2
Genes (138): COL19A1 CENPU RPGR HLCS PRIM1 YBX2 AMER3 SLC6A2 HS2ST1 CTSW KSR1 WFDC12 MNS1 CEACAM6 SETD3 PLXNA1 HMHB1 PTGER3 GDF5 COL27A1 MYOZ1 C1orf105 GCNT4 DIAPH1 RHBDL1 CRTC1 NECTIN1 TMEM35A EZR CA4 SLC6A13 AQP2 PAX7 BEST2 TELO2 RAB42 HIC2 PRG3 EXOSC4 GSTA3 SLC16A3 SLC12A4 CSRP3 CD6 SMCO4 CIMAP2 ESS2 APC EDN3 HLA-DQA1 HPRT1 IL22 FOXR1 GNRHR KATNBL1 VN1R1 ESRP1 HTR1D SLC6A5 ALKBH5 RPL35A MYL10 OMG FAM114A1 TERF1 OLA1 PNPLA2 CDC25C THOC7 UBQLN3 HNF1A MR1 PRKACG ASMT GREB1 GATA2 ACTR3 CKAP2 LARP4B TGM7 CDC42BPA TTC36 MATN1 SRP68 PROX2 GYPB HDAC10 SLC10A1 ESRRA ZNF16 DDX4 FKBP6 ANXA10 FGR ZNF560 OBP2A RDH16 ATP5PB CYTH2 KCNQ2 GNPTAB PAQR5 UPB1 STAMBP SH3BP2 PID1 DOCK9 MVP SLCO1A2 SACK1F IQCF3 IL17B RPGRIP1 SCN4A HRH3 SLC27A2 SSTR4 C2orf72 RPIA MAP4K2 ATP1A4 GP9 FRMPD1 ZFP3 TEX11 RAB3A GTSF1L SACK1H CHRND TGFBR2 B3GNT8 LRRC8E TRIM13 CACNA1H GDF3 CHRNB2 GPR173 IKZF1

Column: 41419_2023_5788_MOESM3_ESM.txt--Unnamed_614
Caption: on five independent GBM expression datasets for all the human TFs [33] (Supplementary Table **S2**)  Supplementary Table S2
Genes (139): SH3BP5L GUCY2C CIC SLC23A1 LRTM1 IFT56 MYOC ZNF22 TFF2 SCTR DLK2 B4GALNT3 CPS1 CLEC5A PDIK1L MIP LDLR CD6 NKG7 NLRP12 TEX38 CEP135 SLC22A8 PDE4C RDH8 POU3F1 ESRRB GRIN3B QRSL1 RNASE6 MAJIN GCGR NRP2 DRG2 IL22RA1 CXCR5 UBE2D1 VWA7 DISC1 ZFP64 CFHR2 STRADA CLCN1 NAV3 PPM1G CD200R1 ADM2 HCAR1 DLG4 POP4 ACSS3 MOCS1 ENO1 PSD2 AHSP OPCML MYCBPAP BPIFB1 CYTH4 FGF18 ING3 TCAF1 FAM216A TFAP2D RIT2 MYO18B UBL3 ATF7 ZEB2 TBX1 PDE4D ST13 DGKA WDR26 DYRK1B CLDN9 GABRD VPS53 GNG13 LDB3 AIRE SCARA5 MPHOSPH6 ADAMTS7 CLEC2B SLC9A2 LYZL6 PROZ FAM107A CEP57 LPO OXER1 TSPAN32 TXNDC2 HRG LAMB4 NODAL IRF2 PHF20 DDI1 SLC25A28 ZNF688 RBP4 SRC PGLYRP1 RSBN1 FERMT2 HADHA A4GNT EFNA4 TP53I11 BMP8A RPS6KA1 PFAS FBXO40 RGR MAPRE3 KDM6B TK2 ELL2 C2orf72 CCDC40 TM4SF5 PARP16 SLC8A2 LPAR3 SIRPG SLC4A5 CDKL5 CSF3 TXNL4B LRRN4 WHR1 RALBP1 NPHP4 TSKS RPS6KA4 SLC6A20 SYDE1

Column: 41419_2023_5788_MOESM3_ESM.txt--Unnamed_615
Caption: on five independent GBM expression datasets for all the human TFs [33] (Supplementary Table **S2**)  Supplementary Table S2
Genes (138): DEGS1 C5orf22 SPN PYROXD1 ALPG ADM2 IL23A RCVRN EFHC2 POMK KCNN1 ZNF100 SLC46A2 COX11 ARHGAP45 CDH9 SLC10A1 SNX15 LRCH4 SPRR3 ROBO4 SLC22A24 GPR78 ARL6IP1 FGF18 BTG4 SEMA4F GABRR2 CIB3 MAPK8IP3 MOSPD1 MMUT CD63 PADI1 PTPN5 EDDM3A NAT1 HTR6 CPA5 TPD52L3 HTR3B AMPD3 GPR162 DEF6 MAP2K7 PTGR3 MIER2 GCNT4 CPAP RARB GNL1 CLPS F7 BCL7A CRYZ ZNF407 RRAS ZNF32 TAF5 SLC12A3 SIRT1 TAF4 EXOC3L4 LYLDT1 RARG NUDC WFDC2 ALG3 VIT PSTPIP2 SLC39A8 SMARCA4 TMEM168 LTA HSPA1L CSH1 GNB5 GLYCTK FCAR ZNF771 MYO3A WDR47 EXOC3L2 PLAAT2 NKAIN3 ELK1 TCL1A CEP63 CACNA1H SH2B3 FSCB PIGF DPF3 TSPAN4 CELA1 DNAJC5G LTK H2BC17 ESR2 GFOD2 CA5B CEACAM1 TBXA2R AQP5 ERBB4 SLC22A6 RASSF4 SPP2 KIF26B NPR1 AASDHPPT UMOD TAS2R7 EDA AKAP11 CRISP1 GJA8 CXCL17 PVR MFNG SPATA31H1 CSN1S1 ACTN2 KLC4 TCOF1 MB CNTN3 GPR27 DDC ZP2 LYZ TLR4 MLX SGIP1 PARVB ITGA11 SPTA1 DHRS7

Column: 41419_2023_5788_MOESM3_ESM.txt--Unnamed_616
Caption: on five independent GBM expression datasets for all the human TFs [33] (Supplementary Table **S2**)  Supplementary Table S2
Genes (137): CDH5 CYP4F12 TEX13A LSM4 ARR3 SLC7A4 SYDE1 SPATA16 MRTFA CFAP157 MYL10 HYDIN FAM3A SCOC REG3A DENND2D CLDN4 PER2 CD6 TMEM267 RPS13 FXR2 LAT2 SARDH PCNX2 ASF1B TRPA1 PGPEP1 PAK1IP1 SRMS CCDC85B TMPRSS12 TLR5 CACNA1G TMPRSS15 SWAP70 EXOC3L2 SPTB DNAJC2 DUOXA1 SERBP1 MEFV AP4S1 GNB5 DUOXA2 HSPB9 CDKL3 EPB41L4B PERM1 FAT2 FAM194C IMPG2 TGM6 LGI1 SPRYD3 RAC2 CLEC4A CAPN6 NEU3 PDLIM7 VWA7 DEDD2 SERPINB4 CD93 TRMU ABCC2 ZNF74 DTD1 ALX1 P2RX6 RIN1 B4GALT5 MPPE1 APBB1 BDKRB2 GARNL3 PRDM12 DLGAP1 PHF7 NAV3 TUBA8 ARMCX1 PIK3C2G UST LUZP4 NCR1 L3MBTL1 HNF4A SPMIP9 RFPL1 TBX4 SLC30A8 GFRA3 PIKFYVE RARA TRIM29 RLN3 LTK ATP6V0E1 INPP4A PAIP1 WBP4 FRS2 VGLL4 CSN2 CNGA4 PAX8 SCLY DLX4 LRRC36 HHLA2 GSTA1 ADGRF3 IL3RA APOA1 MET TARBP1 DOHH SPATA46 NGB SIT1 CEACAM1 PPP2R3A CROCC LHX4 STK38 GRM2 TERT KRAS SERPINA2 PRRC2C ZNF326 CCKAR CCDC38 PAX1 THUMPD2 PLPP7

Column: 41419_2023_5788_MOESM3_ESM.txt--Unnamed_617
Caption: on five independent GBM expression datasets for all the human TFs [33] (Supplementary Table **S2**)  Supplementary Table S2
Genes (142): NAMPT ASF1A HSD3B1 C4orf17 HEXA GALNT8 TFCP2 SIM1 KRT34 DENND3 TTLL3 PCDH1 POLB TBP CASP2 MSL1 PARD3B NECTIN1 RGS19 TGM4 GPLD1 PAX2 MYCN TBC1D1 CBX2 ACAP1 TRAM2 PON1 MYL4 COX6B2 RNF112 TUBAL3 LY6D NRAP RMI1 PAGE4 NFATC1 IVD EVL ATP6V0E2 COLGALT1 PAPPA ZC3H7A TRIM46 GYPA FIBCD1 S100A3 SEMA7A TTC39A ODF1 IMPG2 IFT27 INSL3 KLC4 LTBP3 NAT1 FPR3 CRB3 CELF6 TMEM40 ZC3H7B R3HDM1 MUC5AC NHERF2 TMEM184A AAK1 PCDH11X NYX FCHO1 REN TMED8 SSTR5 TAF6L PTBP1 SRC GK RTN2 FOXP3 PURA ZCCHC4 SNCG FGF6 SHANK1 LRRC1 SCUBE3 GNAL CDHR2 TRIM24 HOXD1 MEP1B CAVIN2 SLC6A3 BCAM STRA6 KCNK13 C2CD4C GOLGA2 HOXB1 CRNKL1 RTKN2 COX19 TPRKB RHCG PLXND1 DTNB PTTG1IP TSSK6 TMEM123 CRISP2 NOP16 DYRK2 STX16 PRB1 PAX4 SLC35A2 DOK2 TNRC6B PRLR BPIFA1 IGSF10 AMER1 NFYA FAM168A ACOXL STKLD1 LYLDT1 RNF186 AHDC1 KLK4 RGS14 SERPINA4 CEP44 TUBA8 SERPING1 CDK6 KIAA1549L KLK12 CCDC87 ODAD1 HAMP ILDR1 OXER1

Column: 41419_2023_5788_MOESM3_ESM.txt--Unnamed_618
Caption: on five independent GBM expression datasets for all the human TFs [33] (Supplementary Table **S2**)  Supplementary Table S2
Genes (135): ZP1 NDUFS1 PRG2 YBX3 CDC7 SCGB2A1 GTF2E1 TUBGCP2 SULT2A1 GCNT3 DUOXA1 PCP2 SERPINA9 INHA UBR2 TUT7 TCF12 TEX10 RPS6KB2 CARMIL3 STK11 ARR3 AKAP1 PDE1B AKR1C1 CLEC4A PAX3 PLCH2 ZNF169 C5AR1 RGS6 TSACC PAQR9 EXT2 EHD2 S100A6 NPPC KIFC1 SERPINA6 CCL21 COIL SPRR1B MYL7 GLI2 EXOSC6 ZC3H4 MPP2 CRISP1 SH2D1A OR3A1 INPP4A RAB3D CA5B HEMGN PHLDB1 RETN POLR1G ADGRG4 KRTAP5-8 CCDC87 ABO P2RX1 CD84 BSPRY LNPK MATN1 EFR3B RAB11FIP4 KANSL3 RTN1 NSF FFAR2 COL6A2 LMTK2 PRLH CISH PADI4 SLC22A8 BICC1 LSM2 CD47 LRPPRC POMK ADGRF1 GPR156 IQSEC3 BMX CD22 SLC28A3 AVL9 TEKT2 CD79B CDC50A FN1 PRF1 CASC3 KANK3 GNG4 RNF122 CACNA1F TUBAL3 FKTN LZTS1 ZZEF1 U2AF2 TMOD1 SIAH2 COL25A1 PDIA2 PANK1 UBQLN3 TNFAIP2 LY6G6C RAB32 TRMT13 KRT20 TMPRSS15 SSTR3 PTGDR2 RHAG TXNDC9 ARMC6 CCR3 CD151 TSNARE1 B4GALT6 MAP3K13 ANKRD49 MUC13 CSN3 INSL4 ZNF202 ZNF503 CYB561 SCN8A

Column: 41419_2023_5788_MOESM3_ESM.txt--Unnamed_619
Caption: on five independent GBM expression datasets for all the human TFs [33] (Supplementary Table **S2**)  Supplementary Table S2
Genes (135): PDCD2 KIF1A INS ZNF510 ADCK2 TEFM DAPK1 MGAT5 FKBP15 AVPR1B RNF168 PDCD6IP FGFBP1 UBE2O IVD TAB1 MLPH SLC17A4 ITPK1 TPK1 TYR APOA4 S1PR2 CDK20 DRC7 ASB4 GPR50 SSUH2 INO80D PON3 C5orf15 ITGB6 COX5A SEC24D CHRNG HTR1E PHF14 ADAMTS7 MYOM3 CACNG1 GLP1R PRAP1 TOP2B MSR1 SCGB2A2 H1-3 WIZ DLGAP3 P2RY11 KDELR1 OTOF NR1I3 RHBDL1 ANTXR2 JCAD F5 MAP9 PHAF1 GSK3A CARMIL3 BAHCC1 TACR1 SPRR2G ADGRG2 CDKN2D KLK14 PYGO2 PADI4 MROH7 PNMA3 RAB40A AXL RASGRP2 PTGER3 FXR1 LY9 LMOD2 PIWIL2 TCF3 GRIN1 AJAP1 FSD1 APOBEC3D UNC119 TNFAIP3 SNAI1 ENHO SOAT2 WWOX LDB3 CORO6 LAMTOR2 C20orf141 SPINK4 RTN2 FAM86B1 PSMC3IP RAB11FIP1 TIA1 CDYL SERPINA7 PCDHGB5 MFF CASP5 DNASE1L2 HABP4 PAX2 DUSP8 SIRT2 ASAH1 GGTLC1 MFSD12 MIER2 SLC1A2 MYH15 XDH TPM4 PSG3 RARA RERE AKAP7 SOCS1 RBBP4 SERPINA12 ATP2B2 NCOA2 HRH2 S100A10 SMTNL1 PAX4 ZBTB37 SYT7 GHSR EHBP1L1 PHYHIPL

Column: 41419_2023_5788_MOESM3_ESM.txt--Unnamed_620
Caption: on five independent GBM expression datasets for all the human TFs [33] (Supplementary Table **S2**)  Supplementary Table S2
Genes (135): PEAK1 EIF4E2 GPR68 KCNJ5 CLDN18 SBF1 NTAN1 SMARCA4 STMN1 PRKAR2B NOX1 SNRPE B4GALT6 A1CF RECQL5 DNASE1L3 INSL3 ESR1 TP73 PAX7 GPALPP1 PROP1 CNGA1 CDC14A GNA11 HELLS HTR4 LYPD3 PADI3 COL13A1 PIP4P1 CIITA KCNC3 WDR1 CFB SPRN BPIFA3 RAB6A WIZ MYBPC3 VAMP1 TTF1 UTS2R DUSP21 SFTPC GPX2 GUK1 PTCH2 SPRR1A TMEM144 ADCY1 FGFR4 RHD PSG4 HTR1A TNFRSF1B EDN3 SERPINB10 SULT2B1 LRRC74A ZNF335 SARDH SDK2 PBK HSPB3 SMARCE1 AOC2 GPRC5D SLC37A4 RNASE7 THEM6 MARK2 GABRB2 NEU2 CLDN6 DYNLT2 AFG2A RPS7 CXCL5 BPIFB1 FPR2 MYEF2 SNX2 MAN1B1 MIP SFT2D2 KIF25 PRAC1 TFIP11 MLF1 TCF12 BTBD3 BLK LDB1 CSHL1 DDX54 SMPDL3B KATNBL1 SPTBN4 KCNAB2 PDE1C VCL CCDC47 DAPL1 GDNF LMAN2L ST6GALNAC4 RRAGB SPTB C1QTNF1 RIMS3 UNC93A PRM3 SCN2B YBX2 NR2C1 TMEM40 OGG1 AMPD1 CRISP1 ADH6 CEP63 BRME1 TMEM100 DCST2 JPH4 GPRC5A PPIL6 PRR14 FBLIM1 TNS4 PKP3 UCP1 CARD14 MSX2

Column: 41419_2023_5788_MOESM3_ESM.txt--Unnamed_621
Caption: on five independent GBM expression datasets for all the human TFs [33] (Supplementary Table **S2**)  Supplementary Table S2
Genes (133): NPFFR1 DGKQ MAGEB1 BRAP KDM4B NCOA1 EXOG CNN2 SAT1 GRIN1 DLL4 BPI PAX8 FGFBP1 CACNG3 IHH ASH1L BBOF1 RUNX2 UCP3 CYP4A11 TLL2 PURG GDAP1L1 UBXN4 CD27 ME2 ETV3 ZBTB11 PSPN SNX30 A4GNT SERPINB5 LARGE2 CCDC197 RNF121 HLF RAB3IL1 CNGA4 GRAP2 SCN8A MIER2 TBKBP1 NDUFB3 OR6B1 DNAH17 ISM2 ZNF592 SMARCA5 BCAS2 NGF WRN SLC34A1 MOB1A KLK15 ANO9 BEX2 DGKZ MYO7B RAB31 CLDN9 DRC11 GPR15 CD1A DRD2 RIPK4 TRO IL38 PIWIL1 RHOT2 ZNF609 CCDC149 VPS26C CATSPERG B4GALT1 IL22RA1 SLC22A8 PCSK6 FBXO40 ANGPTL4 ADH6 PDX1 ZP1 MUC5AC NADK SIRPD SPTB DMBT1 UPK1A NCR2 GALC DNAAF2 TEDC2 GPLD1 IL5RA H3C12 SEC61A2 PCDHGA9 TCF21 IL21R ANGPT4 TULP2 SH3BP1 UBE2J1 RPS6KA6 CDON DHDH OMP PTBP3 IAPP FRS2 TEX38 CARD14 CARD10 HMGCR MFNG THRB DLGAP1 OLA1 SOD2 EPB41L4B ITPR1 FPR3 MAP3K10 MMP15 CLDN4 C1QB TXK PPP3CC CDC20B IDUA MVK ST8SIA4

Column: 41419_2023_5788_MOESM3_ESM.txt--Unnamed_622
Caption: on five independent GBM expression datasets for all the human TFs [33] (Supplementary Table **S2**)  Supplementary Table S2
Genes (130): CNTNAP4 AP4S1 KRT3 C1R FOXO4 HLA-A RRP9 FSHB SPSB3 TOP3A CCDC38 UGT1A6 UROC1 RPL7 PDK3 IL22 NR1I2 HRH2 FZD4 AGRP UPB1 GGA2 LRFN4 AGER MOS GTPBP2 SYT11 CLDN11 AKR1C3 FGF6 GGCX HAO2 IL36RN HNRNPD LY96 SERPIND1 SCNN1B NAPSA ZNF516 CYLD DNAH3 STAR MAGEB2 TEAD2 IQSEC2 PCBP3 SLC12A6 MR1 CACNA1G SGCG CCNP ASGR2 TAF12 BMP10 RAB27B ST7L ARL3 ANK3 MVB12B HCCS MYH13 HSPA12A FERMT1 WHRN CD80 EMP2 KNG1 CFAP74 BIRC7 ACY3 IL27RA SUMO3 ADAM7 BCAM FASTKD3 SERPINB2 MSX2 PHF11 PSKH2 TNMD KLK13 SULT2A1 EEF1E1 UBR4 NAPB PPARA TNP1 AOX1 CACNA2D2 RNASE3 TSPAN9 COMMD4 CSNK1G1 MAST2 ACSM1 PGLYRP4 SMAD2 NOS3 JAM2 TRABD ATP5MK UGT2A1 DCST2 PURA HLA-DOA PPP3R2 OR3A2 AGXT PRODH2 COL13A1 TCF4 MPST TCF3 B4GALT1 DUSP26 ZNF107 BPIFB1 RLBP1 TYW2 TRMT9B TMEM63A APOB DEFB1 HPGD CYBRD1 FN3K LRIF1 AMMECR1L TJP3 AMBN

Column: 41419_2023_5788_MOESM3_ESM.txt--Unnamed_623
Caption: on five independent GBM expression datasets for all the human TFs [33] (Supplementary Table **S2**)  Supplementary Table S2
Genes (132): MPZ EHD4 KRTAP5-9 CACNG6 CLDN7 SLC6A13 FBXO2 CLDN18 ANO3 C17orf78 SPRY4 EDEM1 MESP2 ASIP PLEKHA2 GHRL SDF2 AKAP8L UNKL NPAS2 C18orf21 DDX10 ZDHHC12 CAV2 FHIT PLXNA1 ALOX5AP U2SURP ZNF276 H1-7 MED14 UMOD NMUR1 ELK1 KRT25 ZNF23 CUEDC2 MMP26 MAP2K5 KLF14 ZNF443 TBC1D22A IL21 PNPLA2 MS4A1 KLK4 CLC LAMA4 MTMR8 PTCH1 RASGRP2 CACNG8 STX5 TFDP3 USP2 RSPO3 CCL5 ELAVL2 NARS2 GPM6B CIITA FOXO3 PCDHA2 GRM1 IL22 MAPRE2 LAP3 RNF185 CDH22 RCAN1 IGSF3 ABCC8 ATP5F1C KCNH4 ARMC5 ADAM20 MAPT PRR30 IRF5 ZNF609 DOCK3 OR10C1 TMCO6 TGM6 KLF17 CHMP1A ABHD8 L1TD1 GLRA2 LY6D SNPH KCNG1 DRP2 PLA2G12B NCR2 AJAP1 MID1 CD55 PIGQ ZNF260 BBC3 APOB MAP3K20 STX17 TBC1D19 JPH3 PGAP6 ARMCX5 NEK9 KRT23 USP24 KIR2DL4 FBXW10B SFTPA2 OMP GNAL PPP1R35 MAGEC3 FBXL18 FAM186A ONECUT2 NENF GUCY1B1 WEE1 TNS4 PRPS1L1 CASQ2 LRCH4 FXYD2 MROH2B LPA TPM1

Column: 41419_2023_5788_MOESM3_ESM.txt--Unnamed_624
Caption: on five independent GBM expression datasets for all the human TFs [33] (Supplementary Table **S2**)  Supplementary Table S2
Genes (132): PVALB CFB TMEM151B SIGLEC6 TMEM209 GPNMB CAPZB MMP24 IL18BP ITGB3 E2F4 MRPS12 BEX4 SYT11 SOAT1 ALOX12 FCN2 APOA2 TAF1D MPL C1S FANCE FOLR1 TM6SF2 ZNF600 MPHOSPH9 PRDM1 SGCD GNB3 GRPR HOXD13 CCDC134 PTGS1 PFN2 IRS4 ANKLE2 PIP MMP11 GPR137 PCDHA3 UNC93A CLDN17 CDC42BPA RAB27B PIGO USP46 RCC1L INTS7 IL17RC BTN1A1 DIAPH3 CCP110 EDA2R SNX29 MGAT2 SCRN3 ABCA2 SYCN LMTK2 TRPV4 FHIP1A TTBK2 UTP15 RIPK4 MYLK3 CD72 KCNV2 ALLC GNG13 MALL PJA1 TMLHE FBXW2 ANGPTL7 KLK4 SFRP1 SPIDR SLC49A3 ERI3 REG1A RRAS WNT10B EFHC2 RBM8A SPATS1 TSSK2 ATAD1 BPIFA1 SUN1 RUNX1T1 MED16 ATP13A5 SPAG11A RHO TMEM248 IQSEC3 CSHL1 KCNH6 NMT2 SIRPD SLC22A11 SDR9C7 COL2A1 SCN2B CASR ARL3 PYY OBSL1 CDC42EP2 CD22 ADAM7 REX1BD IGFN1 NOX1 SDC2 WFDC8 ZNF474 LY6K EXOSC1 CLEC1B ABL2 RDH8 C5orf34 TBCA ZNF518A FGF19 MAPK11 FFAR3 CYP1A2 PMFBP1 RDH16 LCE3D

Column: 41419_2023_5788_MOESM3_ESM.txt--Unnamed_625
Caption: on five independent GBM expression datasets for all the human TFs [33] (Supplementary Table **S2**)  Supplementary Table S2
Genes (139): ANGPTL6 MCM10 C1QBP SLC25A24 TUSC3 ZFP14 TAS2R3 CYBB PATZ1 RPF2 THRB ZNF771 IKZF1 CARMIL2 ALS2CL EEF1D SNED1 FNDC8 PTBP3 PAX3 PBX2 KCTD17 CD70 RUSF1 SPRING1 POLR2A LIPE ATP1A3 DTNB RTEL1 SGCG ECE1 MOGAT3 PKP1 GABPB1 APPL2 ATP6V1C2 RMND5B PITPNM3 RBP2 GPKOW CCDC97 MYL10 HPGD CAPN13 CD163 FAM167B ZC3H13 MTAP TCTN2 SDCBP S1PR5 MYL11 POLL POLQ GSTA3 KCNA3 DNAH17 CACNA1C GPLD1 PEBP1 MPO OLFM1 UPK1B RPS6KA6 LSM14A KPNA4 CAAP1 DDB2 NPC1L1 PLAAT2 PCDHAC1 WNT5B MAPK3 XYLB PNCK PCDHA6 NACAD NECAB2 CTNNA3 PAPPA2 RNF144B OR10H1 TOP3B NUCB2 ATL2 DAB1 UNC93B1 DIAPH1 TRIM50 SPDEF SFTPC ASPSCR1 CXCL17 C1orf35 PARG ARL4D TRIM17 TANC2 ASIC5 TMEM252 FN3K LYLDT1 RTN4RL2 SPRY4 CA5A SEC61B BNIP3L HEPH BPIFB6 P2RX6 KRT85 BPIFA1 PLIN5 UCN PCDHGC4 KRT20 TNFRSF25 BCL6 ZNF556 ANKS1B KLK4 TPT1 KIF11 STK11 LRP11 TACSTD2 GP9 MTERF3 GRM4 MAP3K9 FAIM NUP155 MRAS ITGA2B GEM GJC2 RGR TM4SF4

Column: 41419_2023_5788_MOESM3_ESM.txt--Unnamed_626
Caption: on five independent GBM expression datasets for all the human TFs [33] (Supplementary Table **S2**)  Supplementary Table S2
Genes (134): PNPLA2 ITGA9 KHK SYNGAP1 PCDHGA3 APOL2 SH2D1A GARIN4 ZNF254 B2M ABCD4 PGLYRP1 APOA2 CASP8 TBC1D10A LILRA2 BAIAP2L2 SPMAP2 RFK WNT7A HMG20B EGFL7 NAT8 CFAP45 NAA16 SH3BP1 C2 GFRA3 CA10 NBEAL2 RRP12 BIK NEBL SUB1 POLM GALE CPO KIF15 EDA TEKT5 TRPV1 NPHP1 ECEL1 CABP5 ARNT SRCAP NRG2 CACNA2D1 NYX IFNL1 POLR3F FN1 CHRD CNR2 CCDC85B SLC39A8 CST8 NMRK2 NUDT7 SIN3A BCL2L15 ABCC9 SHOX ROPN1 ACTRT2 MEOX1 ZNF169 LRP4 KMT5C CSMD1 TUBA8 MRPL33 HAP1 MAG INHBC KIF1B NR6A1 FLAD1 RAB11B FAP SRC CACNG5 PDS5A SSMEM1 FYTTD1 UEVLD BCORL1 PKP3 SLC26A6 UPK3A NPVF GPR65 PIN4 YBX2 GRIA2 ALOXE3 HNRNPD CARD8 AQP3 ABTB2 ADAMTS7 REX1BD GPRC5D TNR BRME1 ALX4 KLK14 SLC28A1 SPRYD3 RBBP9 P2RX6 CCNK SERINC3 KRT74 DOCK9 CLDN3 ARG2 SCN10A ACAP1 MSMB KLHL11 PRL SPTB NOAZFP CHIA GREB1 FHIP1A CPLX2 PLXNB2 ATP2B2 MAP4K1 PIGT PNISR PRKG1
